Gene lists read by software from the paper's tables and supplementary files (Rummagene). Names were converted to human gene symbols, whatever the organism studied; row order is not kept.

Genes (20): ASNS, CALD1, COL1A1, COL1A2, COL3A1, COL5A1, DSP, EPS15, MEST, MYL9, P4HA2, PALLD, PAWR, PSAT1, PSPH, SDC2, TAGLN, TNC, TPM1, TUBA1A
Column: cells-12-01010.nxml--Gene
Caption: cell functions driven by the Top 20 proteins quantitatively enriched in the hBP-coc condition (**Table 2**)  Top 20 of the 90 proteins enriched in cocultured hBP. The complete list is available in Table S4TGM2MMRN1ICAM1COL4A2TIMP3PLATARHGDIBMSMO1CYR61ENDOD1SCDLDLRFKBP5SCARB1GGT5DHCR7FADS2GCATIFITM3ACAD11

Genes (20): ACAD11, ARHGDIB, CCN1, COL4A2, DHCR7, ENDOD1, FADS2, FKBP5, GCAT, GGT5, ICAM1, IFITM3, LDLR, MMRN1, MSMO1, PLAT, SCARB1, SCD, TGM2, TIMP3
Column: cells-12-01010.nxml--Gene_Name

Paper: PMC10093307
